Paper: PMC7576299
Source: Rummagene, which extracts columns of genes from supplementary tables. Genes are given as human symbols even where the study used another organism, and not in the table's order.

Column: JCMM-24-11355.nxml--Gene_of_interest
Caption: Freshly isolated scoliotic (n = 18 from 9 donors) and non‐scoliotic (n = 1**2**)  Human oligonucleotides used in gene expression analysisTLR1TLR2TLR4TLR6MMP3MMP13IL‐1ßIL‐6IL‐8Actin
Genes (6): MMP13, MMP3, TLR1, TLR2, TLR4, TLR6
